Paper: PMC11743121
Source: Rummagene, which extracts columns of genes from supplementary tables. Genes are given as human symbols even where the study used another organism, and not in the table's order.

Column: mmc1.pdf-10-Target_gene
Genes (7): P4HA1 ACLY CTNNB1 ACTB COL2A1 ACAN SOX9
